Gene lists read by software from the paper's tables and supplementary files (Rummagene). Names were converted to human gene symbols, whatever the organism studied; row order is not kept.

Genes (368): ADORA2A ADRB2 AGRN AKR1B10 AKR1D1 ALDH8A1 ALG5 ALPK3 ALS2 AMFR AMIGO1 AMOT ANAPC11 ANGPTL4 ANKH ANXA5 AOAH APBB2 APC APOA5 APOC2 APOE ARFGEF1 ARFGEF2 ARHGAP4 ARHGDIA ARNT2 ASMTL ASPA ASRGL1 ATF4 ATG4D ATP7A ATP8B1 ATR ATXN1 AVPR1A AVPR1B AZU1 B3GAT2 BABAM2 BACE2 BAIAP3 BAK1 BARD1 BBC3 BBOX1 BCAR1 BCL10 BCL2 BCL2L1 BFAR BIK BIRC3 BIRC5 BMAL1 BMP4 BMPR1A BMPR1B BNIP3 BOLL BPY2 BRCA1 BRIP1 BTG1 BTK BUD31 C2 C4BPB CACNA1E CADM1 CALCB CALCR CALR CAMK4 CAPG CAPZA2 CASP1 CAVIN1 CBLC CCKBR CCL1 CCL11 CCL13 CCL20 CCL23 CCL24 CCL3 CCNE2 CCR3 CCT6B CD2 CD209 CD4 CD81 CDA CDC25B CDC25C CDC37 CDC42EP2 CDC6 CDK10 CDKN1A CDKN1B CDKN2A CDKN3 CDO1 CENPI CFHR1 CHEK1 CHEK2 CHFR CHIA CHIT1 CHRNB1 CHST4 CLDN1 CLIP1 CLN8 CLOCK CNP COG7 COL11A1 COL1A1 COL4A3 COL4A4 COL9A1 COL9A2 CREBZF CRHR2 CRIPTO CRKL CSN2 CTCF CTSA CXCL1 CXCL12 CXCL8 CXXC5 CYB5R2 CYP4F3 DDAH2 DEFB103A DFFB DHCR7 DHX38 DLC1 DNAH9 DNMT1 DOK1 DPM1 DSCAML1 DUSP8 DYRK1B EDEM1 EDNRB EGLN2 EHF EIF2A EIF2B5 EIF3E EIF3F EIF3G EIF4G2 ENPEP ERBB2 ERCC2 ERCC3 ERCC8 EREG ERP44 FEZ2 FGD4 FKBP1A FKBP9 FOXL2 FOXN1 FST FUT6 GAD2 GALR1 GBA3 GCNT2 GHRH GLA GPI GPS2 GPX1 HBEGF HDAC10 HDAC7 HELLS HIF1A HNF4A HPS4 HS6ST1 HSPA1B HTR2B HUWE1 ID2 IFNA7 IFNL1 IFNLR1 IKBKE IL12A IL12B IL2 IL27 IL31RA IL4 INHA IRF7 ITGB1 KATNB1 KCNAB1 KCNE1 KCNJ1 KIF3B KIN KLF4 KNG1 KPNA1 KRT7 L3MBTL4 LAMB1 LAT LCK LDLRAP1 LPAR2 LRRC4C LTBP2 LYN MAD2L2 MAFB MAP3K12 MAP3K20 MAP3K6 MAP4K2 MAP4K5 MAPRE1 ME1 ME3 MED27 MOB1B MPST MTIF2 MYL6 NCBP1 NCR1 NDUFS3 NF1 NF2 NFAM1 NFKBIE NFKBIL1 NLRC3 NLRP12 NLRP2 NMU NNAT NPM2 NPPB NPR1 NPY NRBP1 NRP2 NTNG1 NUDT1 NUDT5 ORC4 OXSM PARD3 PARD6A PCDHB9 PCSK9 PCYT2 PEX14 PF4 PGLYRP4 PIGA PIGH PIGS PIGU PIGY PIK3R1 PIN1 PLA2G4C PML POLRMT POU6F1 PPARD PPFIA2 PPP2R2A PPT1 PRKN PRSS2 PSG11 PSMB10 PTPA PYCARD RAC1 RAD50 RAD52 RAD9A RAMP3 RGS3 ROBO1 SCUBE1 SDHB SELENOS SFTPD SIGIRR SIRT4 SIT1 SLC25A1 SLC25A10 SLC43A1 SLCO1B3 SMAD4 SMARCB1 SMARCD1 SMC4 SNX6 SOCS1 SOD1 SORBS3 SPO11 SPRR2G SRC SRGN SRSF12 SSTR1 ST8SIA5 STAB2 STAT3 SULT1B1 SUMO1 SUN2 SYT1 TAF1 TAOK3 TBP THY1 TLR1 TM4SF5 TMSB4Y TNFSF15 TNK2 TOP2A TP53 TPD52L1 TPP1 TPST1 TRAF6 TRAT1 TRIM23 TRPC3 TSC1 TSPO TWIST2 UBE2D1 UBE2V1 UGP2 VCL VEGFA VTI1B ZAP70 ZNF675
Column: pone.0123047.s004.xlsx-Table_S3_C5_BP_trt_5_-_trt_0-Unnamed_37
Caption: Romer Biological Process gene set analysis comparing 5 mg/kg morphine (trt5) to control (trt0).(XLSX)  Click here for additional data file

Genes (354): ADORA2B ADRB3 AGRP AKR1C1 ALDH18A1 ALG1 ALG6 ALS2 AMBP AMOT ANAPC11 ANG ANKRD7 ANXA1 AOC3 APAF1 APC API5 APOE AQP1 ARAP1 ARFGEF2 ARFIP1 ARHGDIA ARHGDIB ARPP19 ASH1L ASNS ASRGL1 ATF4 ATF5 ATP5IF1 ATRX AUH AVPR1B AVPR2 B3GNT5 BACE2 BAK1 BARD1 BAX BCAT1 BCL10 BCL2L10 BCL3 BCL6 BDH2 BDKRB1 BIRC3 BIRC5 BIRC6 BMAL1 BMP2 BMP4 BMP7 BMPR1B BNIP3L BPHL BPTF BRAF BRD2 BTG2 BUD31 C5 C5AR1 CACNA1F CADPS CALR CAMKK2 CAPN3 CARTPT CASP8 CBX4 CBY1 CCDC88A CCDC88C CCL11 CCL13 CCL2 CCL20 CCL21 CCL24 CCL26 CCL5 CCNA2 CCNG1 CCR4 CD24 CD2AP CD81 CDC25C CDC27 CDC42 CDC42EP5 CDC7 CDH1 CDK6 CDKN1B CDKN2A CDKN2D CENPF CHIA CHIT1 CHMP1A CHRM1 CHRM2 CHRNB4 CHST1 CHST5 CIB1 CKS1B CLDN10 CLEC4M CLGN CNBP CNTN4 COL18A1 COL5A2 COLQ COMP COPB1 CREG1 CRIPTO CRTAM CUX1 CXCL12 CYCS CYP4F8 DAZ1 DBNL DCTN2 DDO DEFB118 DERL1 DHRS2 DHX8 DIABLO DMBX1 DNAJB13 DPM1 DPM2 DR1 DRD1 DUSP9 ECE2 ECM1 EDN2 EGLN2 EGR1 EIF2AK1 EIF2B5 EIF3F EIF3G EIF3H EIF4G3 EIF5A ELF1 ERCC3 ERCC6 EREG ERN1 ESRRG EXO1 EXOC5 FEZ1 FGD5 FGF5 FLNA FPR1 FST FUT7 GALR3 GATAD2A GCLC GDNF GHSR GJB5 GLCE GLRX2 GNA15 GNPDA1 GPAA1 GRM4 GSTA1 GUCA1B HCN2 HDAC11 HDAC4 HDAC9 ICMT ICOSLG ID3 IFNAR1 IFNG IFNL1 IKBKE IL12B IL18 IL20 IL27 IL31RA IL4 IL5 INHBA INO80 IRF8 ITGA2 ITK IVL KCNAB3 KCNE2 KCNJ10 KHDRBS1 KIF4A KPNA2 L3MBTL4 LAX1 LDB1 LGALS1 LIMA1 LMAN1 LSM1 LST1 LTB4R MALT1 MAP3K7 MAP3K9 MAP4K1 MAP4K3 MAPK10 MAT2B MCM2 MDFI MED30 MID1IP1 MTIF3 MTRR MYH9 MYL6B MYO3A NAE1 NASP NCBP2 NDUFS1 NDUFS4 NFKBIL1 NHEJ1 NLRP12 NLRP3 NOD1 NOL8 NPC1L1 NPR1 NR2E3 NR5A2 NRTN NTNG2 OLA1 OPTN ORC5 OTX2 OXSR1 PARD6B PCNP PDCD7 PDHB PEMT PIF1 PIGB PIGK PIGT PIGV PIGZ PITPNM1 PITPNM3 PKMYT1 PNPLA3 POU4F1 PPIA PPP1R9B PPP2R3A PPP5C PPT1 PRDX3 PRKCG PSG3 PTEN PTPRC PYDC1 RAD51 RAD54B RALBP1 RASGRP4 RGS4 RINT1 ROBO1 ROBO2 RSF1 SCARF1 SCNN1A SCUBE3 SDHC SFN SHH SIAH2 SIGIRR SIRT5 SLA2 SLC25A10 SLC25A12 SLC44A1 SMAD7 SOCS1 SOD1 SRPK1 SRSF5 SSTR2 ST6GAL1 STAG3 STAT4 SUPT16H SURF1 TAOK3 TARBP2 TBX3 THRAP3 TIMELESS TLR3 TLR8 TMSB4Y TNK1 TNP1 TP53 TPPP TPST2 TRAF6 TRAF7 TRIM14 TRPC4 TSC1 TSPAN7 TSPO TSSK6 TST TULP4 TWIST2 UBE2N UBP1 UGCG UGT1A1 UHMK1 UPF1 YWHAH ZNF675
Column: pone.0123047.s004.xlsx-Table_S3_C5_BP_trt_5_-_trt_0-Unnamed_38
Caption: Romer Biological Process gene set analysis comparing 5 mg/kg morphine (trt5) to control (trt0).(XLSX)  Click here for additional data file

Genes (335): ADGRB1 ADRB2 AGFG1 AGT AKR1C2 ALDH1L1 ALG8 ALOX12 ALX1 AMFR ANG ANGPTL3 ANXA1 ANXA2 ANXA4 AOX1 APH1A API5 APOA2 APP AQP2 ARFIP1 ARHGAP27 ARHGEF10L ARL4D ARPP19 ASH2L ASNS ATF4 ATF6 ATG12 ATXN1 AUH AVPR1A AZU1 B3GNT8 BAK1 BARD1 BAX BBC3 BCL3 BCL6 BCOR BDKRB2 BIN1 BIRC5 BIRC6 BMP3 BMPR1B BMX BNIP1 BOLL BRCA1 BRSK2 BTG3 BUD31 BYSL C2 C5AR1 CADM1 CALCA CAMK1 CANX CARD14 CASP1 CASR CBFB CC2D1A CCL13 CCL14 CCL2 CCL21 CCL22 CCL25 CCL3 CCL8 CCNG2 CCNO CCR1 CCR5 CCT6B CD3E CD4 CD9 CDC25A CDC27 CDC42EP2 CDC6 CDCA5 CDKN1C CDKN2A CDKN2B CDT1 CEBPG CEP290 CHIT1 CHMP1A CHRNA7 CHST1 CHST11 CHST6 CIDEA CIT CKS2 CLCN4 CLDN11 CLGN COL4A3 COL4A4 COL7A1 COPB2 COQ2 CORT CRISP1 CRK CRX CXCL12 CXCL8 CYP1B1 CYTH2 DAXX DAZL DCTN3 DEFB127 DEGS1 DERL2 DHCR24 DHPS DHRS9 DIRAS3 DIS3 DLL3 DNM1L DPM2 DPM3 DRAP1 DRD2 ECT2 EDA2R EFNB3 EGR2 EHF EIF2AK3 EIF3G EIF3H EIF3I EIF4H EIF5A ELANE ELF4 ENO1 ERCC1 ERCC4 ERN1 ESRRG FANCA FEZ2 FGD6 FGFR3 FOXC1 FOXD3 FUT8 GABBR1 GBF1 GCLM GFI1B GHRL GJA1 GJB5 GLA GLI1 GMDS GNAQ GNS GPX4 HCN4 HDAC2 HDAC5 HELLS HIPK3 HNF4A HSP90AA1 IFNAR2 IKBKB IL12A IL18 IL2 IL22RA2 IL31RA IL4 IPO5 ISCU ITGB2 ITGB3 JAZF1 JMY KAT2A KCNB2 KCNF1 KCNJ11 KHSRP KIF5A KIR2DL4 KPNA3 LCK LGALS1 LGALS9 LIG4 LMAN1 LMX1B LSM3 MAML1 MAP1S MAP3K7 MAP4K1 MAP4K5 MAPK8 MAPRE1 MC3R MCM3 MDFIC MED4 MSRA MXI1 MYOD1 NANOG NBN NCF4 NCSTN NDUFA13 NF2 NLRP12 NLRP3 NME1 NME4 NOD2 NOL3 NOP58 NPM2 NRXN1 NUCLEOLIN OPHN1 OPN1SW OSGIN1 OXER1 PAIP2 PAX2 PBX1 PDLIM1 PDSS1 PEG10 PF4 PGC PGS1 PIGC PIGO PIGU PIGY PIK3C2A PML PMS1 PPARA PPARGC1A PPP2R3B PPP6C PPT1 PRDX6 PRG3 PRKCG PRKCQ PSG4 PTEN PTPRC RAB14 RAD54L RAD9A RASA1 RBM14 RHO RHOA ROBO2 RPS19 RRAGA RSAD2 RTN4 SCG2 SCNN1B SDHD SFN SFTPD SHOX2 SLC25A1 SLC25A12 SLC25A13 SLC44A2 SMARCA5 SMURF1 SNX6 SOCS5 SOST SPINK5 SPN SRSF6 STAT5A STC1 SUPT5H SYCP1 TGFB1 TGFB2 TLR4 TLR6 TNK1 TNK2 TNP1 TOP2A TRAF2 TRAF7 TREM1 TRIM23 TRIM27 TRPC5 TSC1 TTK TTN TUSC3 UBB UGT2B11 UPF1 UPF2 VAPB VCP VDAC1 WBP2NL ZIC1 ZNF675
Column: pone.0123047.s004.xlsx-Table_S3_C5_BP_trt_5_-_trt_0-Unnamed_39
Caption: Romer Biological Process gene set analysis comparing 5 mg/kg morphine (trt5) to control (trt0).(XLSX)  Click here for additional data file

Genes (329): ADRB3 AGTR1 AGXT AKR1C3 ALDH4A1 ALK ALOX15B AMIGO1 ANG ANGPTL3 ANXA5 APC APH1A APH1B APLP1 APOA1 APOA2 APOE APTX AQP3 ARAP1 ARHGEF17 ARL4D ARSB ATF4 ATF5 ATF7 ATG12 ATP7A AVEN AVPR1B AZU1 B4GALT1 BACE2 BAIAP2 BARD1 BAX BBC3 BCAR1 BCKDHA BCL10 BCL2 BCL3 BCL6 BIRC6 BLZF1 BNIP1 BNIP2 BNIP3 BRAF BRCA2 BSN BTG1 BTG4 C3AR1 C5 CACNA1F CADM1 CALCA CALR CALY CAMK2A CAMKK2 CARD8 CASP2 CBLC CCKAR CCL14 CCL15 CCL2 CCL22 CCL23 CCL26 CCL3L3 CCND1 CCNH CCNK CCR2 CCR6 CD14 CD24 CD27 CD2AP CD40 CD74 CD81 CDC25C CDC42 CDC42EP5 CDC6 CDC7 CDH13 CDK10 CDKN2A CDKN2B CDKN2C CEBPG CEP57 CHAF1A CHST1 CHST11 CHST12 CHST7 CIAO1 CIDEA CIDEB CLASP1 CLDN12 CLIC1 CLIC5 CLIP1 COLQ COPE COQ3 CPLX1 CRABP2 CRTC1 CRX CSNK2A2 CUL1 CUL7 CXCR4 CYP24A1 DBN1 DDX11 DEDD DIABLO DIO1 DIRAS3 DKC1 DLX5 DMBT1 DMPK DPM3 DRD5 DUSP16 DYNLL1 E2F1 ECH1 EDA2R EGF EIF1 EIF2AK4 EIF2B1 EIF3H EIF3I EIF3J EIF5 ELANE ELF1 ELK1 ERCC2 ERCC5 EREG ERP44 F2 FANCC FDPS FGF2 FGFR4 FOXD3 FOXE1 FOXO4 FUT9 GABBR2 GCSH GDNF GLI1 GLI2 GNAI2 GOLT1B GOSR1 GSPT1 GYG2 HDAC3 HDAC7 HFE HIP1 HOXB13 HPS4 HSPA4L ICOSLG IFNGR1 IFNL1 IL12B IL21 IL4 IL7 IMPA1 ING4 IVL JMY KAT2B KAT5 KCNC1 KCNG2 KCNJ12 KIF13B KIF5B KIN KIR2DS3 KLF10 KLK8 KNG1 KPNA4 LGALS9 LITAF LRRC4C LSM5 MAML2 MAP4K5 MAPK10 MAPK8 MAPK8IP1 MAPT MBL2 MCM3AP MDM4 ME1 MED7 MMRN1 MYOZ1 NCBP2 NCK1 NDOR1 NDST1 NEK11 NF1 NF2 NHERF4 NLRP12 NLRP3 NMBR NME5 NOD2 NONO NOP58 NRXN3 NSD1 NUP205 OPN4 OSM OTX2 PAIP2B PBX3 PDSS2 PI4K2A PIGF PIGS PIGV PIGZ PIK3CB PLCE1 PLG PMS2 PNKP POU4F1 PPARD PPARGC1A PRMT5 PRSS2 PSG5 PTCH1 PTEN PTPA PYCARD RAB2A RAG1 RASA1 RERG RGMB RHOB RND1 RP1 RSF1 RTN4RL1 RUNX1 S100A11 SCG2 SCNN1G SERGEF SFTPD SGCE SLA2 SLC25A13 SLC25A14 SLC25A15 SLC6A2 SMC1A SMC4 SMG1 SMPD3 SMURF2 SNAPC5 SORL1 SPINK5 SPRED1 SRI SRSF9 STAT5B STC2 STUB1 TAF1L TAOK3 TGFBR1 THY1 TLR1 TLR6 TNIP1 TNXB TPD52L1 TRAF6 TREM2 TRIM23 TRPM2 TSC1 TTN TUBG1 UBB UBE2C UGT2B4 UHMK1 UPF2 VDAC2 VDAC3 WFDC12 WWP1 ZIC3 ZW10
Column: pone.0123047.s004.xlsx-Table_S3_C5_BP_trt_5_-_trt_0-Unnamed_40
Caption: Romer Biological Process gene set analysis comparing 5 mg/kg morphine (trt5) to control (trt0).(XLSX)  Click here for additional data file

Genes (324): AGFG1 AHSG AKAP12 AKR1C4 ALDH5A1 AMOT ANG ANGPTL4 ANOS1 ANP32A APAF1 APCS APH1B APOA2 APOA5 APOE AQP4 ARAF ARAP1 ARAP3 ARHGEF2 ARSB ATF5 ATF6 ATF7IP ATG4A ATP5IF1 AVEN AVPR2 B4GALT7 BACE2 BAD BAX BBOX1 BCAR1 BCKDHA BCKDHB BCL10 BCL2L1 BCL3 BCL6 BCLAF1 BDKRB2 BIN3 BMI1 BMP2 BMP4 BNIP2 BNIP3 BRCA1 BRSK1 BST2 BUD31 C1GALT1 C5 C5AR1 CALR CAMK2B CAPN1 CARD14 CARM1 CARTPT CASP3 CCDC88A CCKBR CCL15 CCL19 CCL23 CCL24 CCL27 CCL3 CCL4 CCM2 CCN2 CCND2 CCNK CCNT1 CCR3 CCR7 CD24 CD27 CD28 CD3E CD74 CDC37 CDC42BPA CDC7 CDCA5 CDH13 CDK13 CDKN2B CDKN2C CDKN2D CEBPG CECR2 CFP CHAF1B CHST11 CHST12 CHST13 CHST8 CLCF1 CLDN14 CLEC11A CLEC7A CLIC3 CNN1 COG2 COL16A1 COPG2 CORT CPNE6 CPT1A CRYAA CSNK1D CUL2 CYP46A1 CYP4F11 DAZ2 DCN DCTN2 DEFB103A DIO2 DLG1 DLGAP5 DLX6 DMBX1 DNAJB6 DOCK1 DUOX2 DUSP11 E2F6 ECHS1 EDNRA EEF1D EGF EGFR EIF1B EIF2B1 EIF2B2 EIF3I EIF3J EIF4A2 EIF5A ELF4 ELL3 EPGN ERCC3 ERCC6 EREG ERN2 ETNK1 F2R FAM107A FANCG FDXR FIBP FOXE1 FOXF1 FPR1 FUT1 G3BP1 GADD45A GAL3ST1 GALR1 GGT1 GLI2 GLIS1 GLMN GNAI3 GOSR2 GPHRA GUSB GYS2 HACD1 HDAC4 HDAC9 HOXB13 HSPBP1 HVCN1 IFNB1 IFNGR2 IFNL1 IL12A IL17F IL18 IL20 IL27 IL3 IL7 ING5 INHA IP6K1 ITGA2 KAT2B KAT6A KCNC3 KCNH1 KCNJ15 KHDRBS1 KIFAP3 KIR3DL2 KLF11 KNG1 KPNA1 KPNA5 KRT1 L3MBTL4 LAX1 LDLRAP1 LITAF LSM1 LST1 LTBR MAML3 MAPK8 MAPK8IP2 MC1R MCM5 MDFI MDGA1 MIA3 MID1IP1 MLYCD MMRN1 NAP1L1 NCBP1 NCK2 NDC1 NF1 NFS1 NLGN1 NLRP12 NMUR1 NNT NOP58 NOTCH1 NOTCH4 NOVA1 NPM1 NT5C NTNG1 NUP205 PABPC4 PAK1 PARD3 PBRM1 PBX4 PCBP4 PDC PDIA3 PGD PI4KA PIGG PIGT PIGY PKN1 PML PPARGC1A PPP5C PPT1 PPY PRDX2 PSG6 PSMC5 PYCARD PYDC1 RAD17 RB1 REC8 RER1 RHOD ROBO1 RTN4RL2 RTP3 SAA1 SART1 SCIN SCTR SET SIGIRR SLA2 SLC25A15 SLC25A22 SLC25A4 SLC6A3 SLIT2 SMAD1 SMAD3 SMPD4 SORBS1 SPRED2 SQSTM1 SRGN STAB1 STEAP2 SURF1 SYCP3 TAF2 TARBP2 TAX1BP3 TGFB1 TLR3 TLR7 TMPRSS6 TOP2A TOP3A TP53 TRA2A TRAT1 TRPV5 TSC1 TSG101 TTF2 TUBGCP2 UBB UBE2D1 UHMK1 WWP2 XPO6 YBX3 YTHDF2 YWHAH ZWINT
Column: pone.0123047.s004.xlsx-Table_S3_C5_BP_trt_5_-_trt_0-Unnamed_41
Caption: Romer Biological Process gene set analysis comparing 5 mg/kg morphine (trt5) to control (trt0).(XLSX)  Click here for additional data file

Genes (314): AGXT AIP AKR1D1 AKT1 ALDH6A1 AMTN AP3D1 APAF1 APEX1 API5 APOA1 APOA2 APOBEC3F APOL3 AQP5 ARAP3 ARF6 ARID1A ARSL ART1 ATF6 ATF7 ATG4A ATG4B ATOH1 AVPR1A AZU1 BACE2 BAD BAG1 BAX BCAT1 BCKDHB BCKDK BCL10 BCL2 BCL3 BCL6 BCOR BDNF BIN3 BIRC5 BMP10 BMP6 BNIP1 BNIP3 BNIP3L BRSK1 BTG3 BUD31 C1QA C3AR1 C5AR1 CALCA CAMK4 CANX CAPNS1 CASP4 CBLN1 CBY1 CCDC88C CCL1 CCL19 CCL2 CCL24 CCL25 CCL28 CCL3 CCL4 CCL5 CCND1 CCND3 CCNT1 CCNT2 CCR2 CCR8 CD40 CD40LG CD9 CDC42BPB CDC6 CDCA5 CDH13 CDK10 CDK2 CDKN2C CDKN2D CDT1 CHEK1 CHIA CHST12 CHST13 CHST2 CHST9 CLASP1 CLDN14 CLDN15 CLIC5 CLN3 CLN6 COG7 COL4A4 COPZ1 CPLX1 CPT1B CRH CRYBA1 CSF1 CSNK1E CTCF CUL3 DAZAP1 DCT DCTN3 DDO DEFB118 DGCR2 DHCR24 DMP1 DNMT1 DOCK2 ECI2 EDNRA EDNRB EEF1E1 EFTUD2 EGF EID1 EID2 EIF2AK3 EIF2B2 EIF2B3 EIF3J EIF4A2 EIF4B ELK1 ELMO1 EPAS1 EPGN ERCC4 ERCC8 ERP29 ETNK1 FADS1 FAF1 FEN1 FGF13 FGF20 FGR FLT3 FOXF1 FOXF2 FOXJ1 FOXL2 GADD45B GALNT1 GALR2 GAS1 GBA2 GGT5 GLIS3 GNB1 GPS1 GRM4 GTF2H1 GTPBP4 HAS1 HCLS1 HDAC5 HK1 HMOX1 HSPB1 HSPE1 IFNK IFRD1 IFT57 IL12B IL18 IL2 IL20 IL31RA IL4 INHA INHBA IP6K2 ITGB3 KAT6B KCNA1 KCNC4 KCNH2 KCNIP2 KCNJ2 KLF12 KLK5 KLRC2 KPNA2 KPNA6 L3MBTL4 LAT2 LMAN1 LSM3 LTBR LYN MADD MALT1 MAP1S MAP2K6 MAP3K13 MAPK8IP1 MAPK8IP3 MCM7 MDFIC MDGA2 MED1 MOCOS NAP1L2 NCK1 NDUFA13 NF1 NFKBIE NHEJ1 NME2 NMUR2 NONO NOX4 NPPB NRDC NT5M NTNG2 NUP205 PABPC4 PAIP2 PAK2 PARD6B PCDH18 PDE6B PDIA3 PEX14 PF4 PGLS PHB1 PHF5A PI4KB PIGH PIGU PIGZ PLCE1 PML POFUT3 POLA1 PPIH PPP1R9B PPP6C PRDX5 PRDX6 PROK2 PSG7 PSMD14 PTCH1 PTPA PTPN12 PYDC1 RCC1 RELA RERG RHOG ROBO2 RPA1 RTP4 S100B SCAMP1 SCARF1 SIRPG SLC25A22 SLC38A3 SLC67A1 SLC6A4 SLIT2 SMAD2 SMARCAD1 SMARCB1 SMS SNRK SOCS5 SORBS3 SPN STAB2 STARD3 STOM STS STUB1 TAF5 TAOK2 TARBP2 TBX1 TGFB1 TGFBR1 THY1 TLR4 TLR8 TNP1 TP73 TRA2B TREH TSC1 TUBG1 TUBGCP5 TULP4 UBB UBE2N UBP1 UPF1 XPO7 ZFYVE9
Column: pone.0123047.s004.xlsx-Table_S3_C5_BP_trt_5_-_trt_0-Unnamed_42
Caption: Romer Biological Process gene set analysis comparing 5 mg/kg morphine (trt5) to control (trt0).(XLSX)  Click here for additional data file

Genes (313): AHSG AKAP3 ALDH1A3 ALOX12 ANG APBB1 APOA1 APOA4 APOA5 APOBEC3G APOE AQP6 ARAP1 ARF6 ARHGAP35 ARHGDIA ARPC1A ART3 ASPRV1 ATF6B ATF7 ATF7IP ATG4B ATG4C ATRX AVPR1B BAG1 BAG4 BAX BCKDK BCL10 BCL2 BCL2A1 BCL6 BCLAF1 BDH2 BIRC5 BLZF1 BMPR2 BNIP2 BNIP3L BOC BPNT1 BPTF BRAF BRSK2 BTG4 C3 C5AR1 CACNA1B CADM1 CALCR CAMKK2 CANX CARD8 CASP5 CCDC88A CCKAR CCKBR CCL11 CCL18 CCL2 CCL23 CCL26 CCL3 CCL5 CCNA1 CCND2 CCNH CCNT2 CCR1 CCR9 CD24 CD28 CD74 CDA CDC42BPA CDC42BPG CDH13 CDK10 CDK13 CDK2AP1 CDK5R1 CDKN2D CDT1 CEBPG CENPF CHIT1 CHMP1A CHRM1 CHST13 CHST14 CHST3 CIB1 CLCF1 CLDN16 CLN6 CLTCL1 COX10 COX17 CPLX1 CPNE6 CRHBP CROT CRTAM CRYBA4 CSF3 CTSA CUL4A CUX1 CXCL12 DAZL DBH DDB1 DDX11 DEFB127 DGCR6 DHCR24 DHCR7 DHRS2 DR1 DSCAML1 DST EGF EGFR EID2 EIF2AK4 EIF2B3 EIF2B4 EIF4A2 EIF4A3 EIF4G2 ELAVL4 ELL3 ENG EPC1 EPGN ERCC5 EREG ERO1A F2 FAAH FADS2 FAH FARP2 FBXL4 FGF2 FLT4 FOSL1 FOXF2 FOXH1 FPR1 FSHB FUT2 GADD45A GADD45G GALNT2 GALR3 GAS7 GHR GLDC GLMN GPS2 GPX1 GRAP GTPBP4 HDAC5 HDAC6 HDLBP HMGCR HNRNPD HRH3 HS3ST3B1 HTR2B IFNW1 IGF1 IL12A IL18 IL21 IL27 IL4 IL7 INHBA IP6K2 IP6K3 JAG2 KAT8 KCNA10 KCND3 KCNH3 KCNJ3 KLK5 KLK7 KLK8 KLRC3 KNG1 KPNA3 KPNB1 KRT1 LATS1 LCK LEP LMAN1 LSM5 MAGT1 MALT1 MAP3K10 MAP3K3 MAPK12 MAPK8IP2 MAPK9 MAPT MDFI MED12 MLH1 MOCS2 MTIF2 NAP1L3 NCK2 NF2 NFKBIL1 NHEJ1 NLGN1 NLRC3 NOTCH1 NOX5 NPR1 NUDT21 NUDT3 OPHN1 P2RY1 PAIP2B PAK1 PAX2 PCSK5 PDIA3 PEX1 PF4 PHGDH PIGA PIGK PIGV PIK3C2A PITPNM1 PLAT PNKP POLB PPAN PPARGC1A PPP1R10 PPT1 PRDX3 PRDX6 PRKCG PROK2 PRSS2 PSG8 PTEN PTPN13 PTPRR RAD1 RHOB RINT1 RNF11 ROCK1 RORB RPAIN SAG SCAMP2 SCG5 SDHA SEMA3B SERTAD2 SIGIRR SIRT2 SLC26A3 SLC38A3 SLC3A1 SLC6A7 SMAD3 SMPD3 SOD1 SPACA3 SPI1 SPINK5 SPN SYT1 SYVN1 TAMM41 TARBP2 TBP TBX5 TERF2 TESK2 TGFB2 TGFBR3 THY1 TLR1 TLR6 TLR7 TLR9 TNFAIP3 TNFSF13 TOP2A TRIAP1 TUBGCP6 TXNL4A UBE2C UBE2V1 UGT2B4 UQCRB VAPB XRCC2
Column: pone.0123047.s004.xlsx-Table_S3_C5_BP_trt_5_-_trt_0-Unnamed_43
Caption: Romer Biological Process gene set analysis comparing 5 mg/kg morphine (trt5) to control (trt0).(XLSX)  Click here for additional data file

Genes (314): AIP AKAP7 ALDH3A2 ALOX15B ANGPTL3 ANXA1 APOA1 APOA5 APOC2 APOC3 APOE AQP7 ARAF ARAP1 ARF6 ARHGDIA ARPC4 ASNS ATF7 ATF7IP ATG12 ATG4C ATG4D ATG7 ATOX1 ATP2A2 AUH AVPR2 BABAM2 BAG4 BAK1 BBC3 BCL2A1 BCL2L1 BCL3 BCOR BDH2 BET1 BLVRA BMP2 BNC1 BNIP3 BOK BPTF BRAF BRCA1 BTK BUB1 C3AR1 CACNA1A CACNA1E CADM1 CALR CAMLG CAP1 CARD14 CASP6 CASR CBLB CCKBR CCL1 CCL13 CCL19 CCL2 CCL23 CCL27 CCL3 CCL5 CCL8 CCND3 CCR2 CCT6B CD24 CD27 CD276 CD9 CDC123 CDC42 CDC42BPB CDC42EP2 CDK1 CDK11A CDK13 CDK2 CDK4 CDK5R2 CDK7 CDKN3 CENPF CHEK1 CHMP1A CHRM2 CHST15 CHST2 CHST4 CIAO3 CIDEA CLDN17 CLDN4 CLEC7A CLN6 COLEC12 COX11 CPLX2 CRH CRHR1 CRIPTO CRYBB1 CSGALNACT1 CSN2 CTF1 CUL5 CYP2J2 DAZ1 DBP DCSTAMP DDB2 DDX25 DERL1 DHRS4 DLG4 DLGAP5 DMP1 DRAP1 DSCAML1 DSPP DSTN ECD EIF2B2 EIF2B4 EIF2B5 EIF4B EIF4G3 ELK3 EPAS1 EPGN ERCC2 EREG ERN1 ERN2 ESPL1 EXOSC2 F2R FADS1 FARS2 FBXO22 FDPS FECH FGD1 FGFR1 FOXC2 FOXH1 FOXO1 FSHR FUT4 GABBR1 GADD45G GALNT6 GAP43 GCGR GHRH GLS2 GMNN GPX1 GRAP2 GZMA HACD1 HACD3 HCLS1 HDAC7 HDAC8 HERC5 HS3ST5 HSD11B2 HSPA1B IFNLR1 IGFBP3 IKBKE IL10 IL12B IL2 IL27 IL4 IL5 INHA JAG2 KAT6A KCNA2 KCNE1 KCNH4 KCNJ4 KCNMB4 KDM4A KL KLK7 KLK8 KLRC4 KPNA4 KRT1 KRT2 L3MBTL4 LAMTOR5 LARGE1 LAT LIMA1 LPAR2 LRPAP1 MALT1 MAP3K11 MAP3K12 MAP3K20 MAP3K3 MAPK8IP3 MAVS MDFI MDGA1 MDM2 MED13 MFN2 MMRN1 MRE11 MTHFD2 MTIF3 NAP1L4 NCBP1 NFAM1 NLRP12 NOCT NOTCH2 NR2E3 NRCAM NUDT4 OTX2 OXA1L P2RY11 PABPC1 PCSK9 PDPN PEX10 PF4 PIGB PIGO PIGY PIK3CB PIK3R1 PITPNM1 PLAT PLG POLD1 POLG2 POU4F1 PPARGC1A PPAT PPIH PRKCQ PRMT7 PRNP PRSS2 PRSS3 PSG9 PTPA PTPN14 PTPRC PTTG1IP RACGAP1 RAD17 RNF139 RNF144B RNH1 ROPN1B RTN4 RUVBL2 SCAMP3 SCIN SDHB SEMA4F SERTAD3 SLC3A1 SLC3A2 SLC7A10 SMAD4 SMPD4 STIM1 STK36 SVIL TACR2 TERF2IP TGFA TGFB1 TGFBI TGFBRAP1 TGM3 THBS3 THRAP3 THY1 TLR3 TLR7 TLR8 TNFRSF8 TPPP TPST1 TRIB3 TSC1 TSG101 TSSK6 UBE2D1 UBE2V2 UQCRC1 USP39 UXT WWP1 YWHAH ZAP70 ZW10
Column: pone.0123047.s004.xlsx-Table_S3_C5_BP_trt_5_-_trt_0-Unnamed_44
Caption: Romer Biological Process gene set analysis comparing 5 mg/kg morphine (trt5) to control (trt0).(XLSX)  Click here for additional data file

Genes (303): AKAP3 AKAP9 ALDH3B1 AMT ANGPTL4 AP3S1 APOA2 APOC3 APOE APOL3 AQP9 ARAP3 ARHGDIB ARHGEF10L ARPC5 ART1 ARTN ATF7IP ATG3 ATG4D ATG7 ATP1A1 ATP2C1 ATP8B1 AVEN AZU1 BABAM2 BAK1 BARD1 BATF3 BCCIP BCL2L1 BCL2L10 BCL3 BDKRB1 BET1L BLVRA BLZF1 BMP6 BNIP3 BNIP3L BNIPL BOLL BRCA1 BRD7 BRSK2 BUB1B C5 CACNA1C CALCA CALR CAMK1 CAMP CANX CAP2 CASP3 CASP7 CBLC CCL11 CCL14 CCL2 CCL3 CCL3L3 CCL4 CCL5 CCL7 CCND1 CCNH CCR3 CCRL2 CD209 CD24 CD28 CD40 CD9 CDA CDC16 CDC42BPG CDC42EP2 CDC42EP5 CDK11B CDK2 CDK2AP1 CDK5RAP1 CDK6 CDK7 CDKN2D CEBPG CEL CGREF1 CHEK2 CHMP1A CHRM5 CHST2 CHST3 CHST5 CIRSR CLDN18 CLEC4M CLN3 CORO1C COX15 CRISP1 CRTAM CRYBB2 CSGALNACT2 CSNK1D CUL3 CXCL12 CYP2J2 DAZL DBF4 DBH DDIT3 DEAF1 DEK DERL2 DES DLST DMC1 DOC2A DSP DYNLL1 E2F1 EBP EGF EIF2B5 EIF4G2 EIF4H ENO1 EPC1 EPS15 ERCC3 EREG ESPL1 ETNK1 EXOSC3 F2 FADS2 FAF1 FBXO7 FDXR FEN1 FGD2 FGFR3 FOXG1 FOXO1 FOXO3 FOXO4 FPGS FUT5 FXYD1 GABBR2 GALNT7 GDF9 GHRH GHRL GHSR GLUD1 GML GRB2 GRM2 GTF2H1 GZMB HDAC8 HELLS HEXIM1 HNRNPUL1 HS6ST1 HSD17B11 HYAL4 IFNL1 IKBKG IL12A IL20 IL21 IL4 IL6 INHA INHBA IRAG2 ITGA11 KAT6A KAT8 KCNA3 KCNE2 KCNIP2 KCNJ5 KIF1C KLRG1 KPNA5 KRT1 KRT10 LAMB1 LAT2 LCAT LMAN1 MAP3K12 MAP3K2 MAP3K7 MAP4K1 MAPK9 MAVS MCM3AP MDFIC MDGA2 MDM4 MED14 MIA3 MIB2 MKKS MLF1 MOAP1 MSH2 NCOA6 NDUFA13 NFAM1 NFE2 NFE2L1 NLRP3 NONO NOTCH4 NRP1 NUDT5 OPN1SW P2RY2 PAIP1 PAIP2 PARD3 PDIA5 PEX12 PF4 PHF5A PIGC PIGS PIGZ PIP5K1A PKN1 PLG POU6F1 PPIG PPP1R10 PPP2R5C PRG3 PRIM1 PRMT8 PROC PTH PTHLH PTPN12 PTPN18 PTPRC PYCARD PYY RAD9A RANBP2 RASA1 RB1 RELA RNF217 RNF7 ROBO1 ROBO4 RTKN RTN4RL1 S1PR2 SART1 SDHC SEC22A SERGEF SET SETMAR SHH SLC3A2 SLC43A1 SLC7A5 SMAD3 SMAD5 STS SUMO1 SYT1 TFAM TGFB1 TGFB2 TGM2 THY1 TLK1 TLR4 TLR8 TNFSF13 TNIP1 TP53 TPD52 TPST2 UBB UBE2N UBE3C UNC13B UQCRC2 VWC2 WWP2 ZBTB16 ZFYVE9
Column: pone.0123047.s004.xlsx-Table_S3_C5_BP_trt_5_-_trt_0-Unnamed_45
Caption: Romer Biological Process gene set analysis comparing 5 mg/kg morphine (trt5) to control (trt0).(XLSX)  Click here for additional data file

Genes (298): AGO1 AKAP7 AKR1C1 ALDH3B2 ANKH APH1A APOF APOL3 APTX ARAP1 ARF6 ARG1 ARHGDIG ARHGEF11 ARPP19 ARR3 ARSB ART3 ASNS ATG7 ATOH1 ATP1A2 ATP2C1 ATP6AP2 ATP6V0A4 ATR ATXN1 BAG1 BAK1 BARD1 BAX BCAS2 BCL2L10 BCL2L11 BCL6 BDKRB2 BMP2 BMP7 BNIP3 BOLL BRAF BRCA1 BRD8 BTD BTG1 BTRC C5AR1 CALCA CALY CAMK2A CANX CARD10 CARD8 CASP3 CASP8 CASR CBX4 CCDC88A CCKAR CCL11 CCL13 CCL15 CCL20 CCL23 CCL4 CCL5 CCL7 CCL8 CCND2 CCR4 CD24 CD276 CD3G CD4 CD80 CD81 CDC23 CDC42 CDH13 CDH23 CDK2AP1 CDK4 CDK5RAP3 CDK7 CDK9 CDKN1A CFL1 CGRRF1 CHD1 CHST3 CHST4 CHST6 CIB1 CIDEA CLASP1 CLDN19 CLIC5 CLTCL1 CNR1 COX18 CPAP CRYBB3 CSDE1 CSNK1E CXCL10 CYP39A1 DAZ1 DDX11 DDX25 DEDD DERL3 DLG4 DMPK DNAJC1 DNMT1 DRD1 DSPP DUOX1 DUSP16 DYRK2 E2F6 EGFL7 EIF4G3 EIF5 ELMO1 EN1 EPC1 EPS8 ERCC2 ESRRG EXOSC7 F2R FBP1 FBXL4 FGD4 FGF16 FLNA FOXL2 FOXO3 FOXP2 FPR1 FRS2 FUT6 FXYD3 GAD1 GALR1 GATA4 GBGT1 GCNT1 GGN GHRHR GLI2 GLUD2 GLYAT GML GNG3 GRM3 GTF2H4 HELLS HEXIM1 HEXIM2 HIP1 HSD17B14 IFI44 IGF1 IL12B IL27 IL7 IL9 INHBA INS IRAK1 IRF7 ISG20 ITGA7 KAT8 KCNA4 KCNF1 KCNJ1 KCNJ6 KIF11 KIRREL3 KPNA6 KRT10 KRT13 KRT18 LALBA LAT2 LAX1 LBP LDB1 LGALS13 LRPPRC MAP3K5 MBL2 MDFI MECP2 MED17 METAP1 MIB2 MIER1 MINK1 MMRN1 MSH3 MTA2 MTCH1 MYC NDUFS3 NF1 NFS1 NFYC NLRC3 NPHP3 NRP2 NUDT21 NUDT4 OLA1 OPN4 P2RY4 PABPC4 PAIP2 PAIP2B PARD6B PBX1 PEX13 PGD PIGF PIGT PIK3C2A PITPNM3 PLCE1 PLG PML PPARGC1A PPT1 PRIM2 PRKCG PROC PROS1 PRPF18 PRSS3 PTHLH PTPN13 PTPN2 PTTG1IP PYDC1 PZP RB1 RBBP4 RERE RERG REV1 RICTOR ROBO2 RTN4RL2 RUNX1 S100A7 SART1 SCTR SDHD SEC22B SELENOS SFTPD SHC1 SIAH1 SLC43A1 SLC6A7 SLC7A8 SMAD4 SMAD7 SMARCAD1 SNAP25 SOCS1 TAC1 TAX1BP3 TBX3 TFB2M TIPIN TLK2 TLR6 TLR9 TMEM8B TNF TNFRSF1A TOP2A TP63 TRAF2 TRIAP1 TSC1 UBE2A UBE2V1 UBE4B UGT2B4 UQCRH UST VANGL2 ZAP70 ZNF675
Column: pone.0123047.s004.xlsx-Table_S3_C5_BP_trt_5_-_trt_0-Unnamed_46
Caption: Romer Biological Process gene set analysis comparing 5 mg/kg morphine (trt5) to control (trt0).(XLSX)  Click here for additional data file

Genes (292): ADGRG2 AKAP9 AKR1C4 ALDH5A1 ANKRD7 APLNR APOL2 AQP9 ARAP1 ARF6 ARHGAP35 ARHGEF2 ARID1A ARPP19 ASF1A ASMT ASPH ATF7IP ATG12 ATP1A3 ATP6V1B1 ATP8B1 ATRX ATXN1 AURKA BABAM2 BACE2 BAG4 BAX BBC3 BCL10 BCL2L11 BCL2L2 BCLAF1 BIRC5 BMP6 BNIP3 BPTF BRCA1 BRCA2 BRF1 BTG4 BTK BTRC CALCA CALCB CALR CAMK2B CARD8 CARTPT CBLB CBX4 CCDC88A CCDC88C CCL1 CCL13 CCL15 CCL19 CCL2 CCL21 CCL3L3 CCL5 CCL7 CCNA1 CCND3 CCR1 CCR2 CCR5 CD276 CD28 CD74 CD81 CDA CDC20 CDC25A CDC42EP2 CDK4 CDK6 CDK7 CDK9 CDKN1B CDKN1C CDS1 CDX2 CEBPG CEP250 CFLAR CHD2 CHEK1 CHST4 CHST5 CHST7 CIDEA CIRSR CKLF CLDN2 CNR2 COG2 COL16A1 COMMD7 CREBBP CRISP1 CRYGA CSH2 CXCL5 CXCL8 CYCS CYP4A11 DAZL DMBT1 DMC1 DMTN DNAJC1 DOC2A DOP1A DR1 DRD2 DUOX2 E2F1 EBI3 ECD ECPAS EDA EEF1E1 EGF EID1 EIF2S3 EIF3A EIF4H EIF5A ELN ERBB2 ERCC3 EREG ETS2 FADD FARS2 FBP2 FBXO22 FGD1 FGD5 FOXD3 FRS3 FUT7 FYB1 FZR1 GAD2 GADD45B GALR2 GATA4 GCLC GCNT3 GIPR GLI1 GLI2 GLRA1 GNPAT GOT1 GPAA1 GRM4 HEXIM2 HIRIP3 HMGB1 HPGD HSD17B6 IFI6 IFNA17 IFNL1 IL2 IL20 IL4 INHA IRAK1BP1 ISG20 ITGB1BP2 ITGB2 JAG2 KCNA5 KCNG2 KCNJ10 KCNK1 KIF11 KIF15 KIRREL3 KPNB1 KRT13 KRT14 LAT LATS1 LCK LGALS3BP LIN7A LMX1B LPCAT1 MAP1S MAP3K6 MDFIC MED21 MEIS2 METAP1D MIER1 MMRN1 MPDU1 MSH5 MUL1 MXI1 NAP1L1 NBN NCR1 NF1 NLGN1 NLRC4 NLRP3 NNT NOL8 NRTN ORAI1 OXER1 P2RY6 PABPC1 PAIP2B PAX2 PBX3 PDC PDIA2 PEX14 PF4 PIGG PIGU PKN1 PLA1A PLOD1 PML PRKCG PROK2 PROS1 PRPF18 PRPF3 PSEN1 PTPA PTPN14 PTPN21 RANBP2 RBBP8 RBM14 RELA REXO2 RHO RIPPLY1 RLN2 ROBO2 RPAIN RTN4 S100B SCARA3 SCG2 SEC22C SERPINE1 SERTAD2 SET SGMS1 SIAH1 SIRPG SLC15A1 SLC6A7 SLC7A10 SLC7A9 SLIT1 SMURF1 SNCAIP SOD1 SPO11 STUB1 TACR1 TGFB1 TIMM17A TLK1 TLR7 TMSB4Y TNFRSF8 TRAF2 TRAF6 TRPV5 TSC1 TSSK4 TTK UBE2B UBE2V2 UBP1 UHRF2 YWHAH ZNF675
Column: pone.0123047.s004.xlsx-Table_S3_C5_BP_trt_5_-_trt_0-Unnamed_47
Caption: Romer Biological Process gene set analysis comparing 5 mg/kg morphine (trt5) to control (trt0).(XLSX)  Click here for additional data file

Genes (282): ADGRG1 AKR1C1 AKT1 ALDH8A1 ANXA2 APOA1 APOM ARAP3 ARHGDIA ARHGEF10L ARID4A ARNT2 AS3MT ASMTL ATG12 ATG4A ATP1A4 ATP2A1 ATP2B2 ATP5IF1 ATR ATRX ATXN1 AURKC BACE2 BAIAP3 BAK1 BBC3 BCAR1 BCL2L2 BCL3 BCL6 BCOR BMP7 BRCA1 BRIP1 BST2 BUD31 CALCA CALCR CALR CAMK4 CARTPT CBLB CBLN1 CBY1 CCL11 CCL16 CCL2 CCL20 CCL22 CCNA2 CCNT1 CCR1 CCR2 CCR3 CCR7 CD164 CD27 CD28 CD37 CD9 CDA CDC20 CDC23 CDC25C CDC37 CDC42EP2 CDK6 CDK7 CDKN1A CDKN1C CDKN2AIP CEBPA CELF1 CFL1 CHD1 CHD3 CHM CHRNA7 CHST5 CHST6 CIAPIN1 CIDEB CLASP1 CLCN5 CLDN20 CLN6 CMKLR1 CNOT8 COG3 CORT CREBZF CRIPTO CRYGD CTBP1 CTDNEP1 CXCR2 CYP4F2 DAG1 DBF4 DDX25 DNAH9 DNAJA1 DOP1B DRAP1 DRD1 DRD4 DYRK2 EBI3 EID2 EIF3A EIF3C EIF5 EMCN EMP1 EPGN EPM2A ERBIN ERCC1 ERCC6 EREG ERN2 ERP29 EVC EVL FASLG FBL FBXO7 FDPS FGD2 FGD6 FOXE1 FOXN3 FUT8 GAA GAB1 GABARAP GADD45G GALR3 GAMT GCNT4 GEMIN2 GLI1 GLI2 GLP1R GLRA2 GLRX2 GOT2 GRM7 H1-7 HACD3 HACL1 HMGA1 HMGB1 HPGD HSD3B1 IFNA4 IFNB1 IFNW1 IL27 IL3 IL7 ING4 INHA INHBA IRAK1 IRAK2 ITGB1 ITLN1 IVNS1ABP KCNA6 KCNH1 KCNJ11 KCNK17 KIF15 KIF22 KRT14 KRT15 LAT LATS2 LCK LDB1 LILRB2 LMAN1 LPL LRRC4C LST1 LTBP2 MALT1 MAP3K11 MAP3K9 MED6 MEN1 METAP2 MGAM MINK1 MSH6 MUL1 MYBBP1A MYD88 NANP NAP1L2 NFAM1 NFE2 NLRP2 NME1 NOTCH2 NPTN NRXN1 OSGIN1 OXSM PABPC4 PACSIN3 PAICS PAIP1 PARD3 PBX4 PDE6B PDIA5 PEX16 PICK1 PIGH PIGV PLA2G4B PLAT POR PPARG PRG3 PROK2 PRPF31 PSEN2 PTPN18 PTPN22 PURA RERE RHOB RINT1 RIPPLY2 RP1 RPL29 RPS3A RPS6KA5 RSF1 RTN4RL1 SELENOS SEMA3B SERPINE1 SERPINF1 SERTAD3 SFTPD SGMS2 SHH SIAH2 SIT1 SLA2 SLC7A10 SLC7A5 SLIT2 SMAD3 SNAP23 SNX6 SRGN SST SYCP1 TAS1R2 TFPI TIMM17B TLK2 TLR8 TP53 TRAF6 TSC1 TTN TYMP UBE2C UBE2N UBE3C UPK1A VAPB VHL VWF
Column: pone.0123047.s004.xlsx-Table_S3_C5_BP_trt_5_-_trt_0-Unnamed_48
Caption: Romer Biological Process gene set analysis comparing 5 mg/kg morphine (trt5) to control (trt0).(XLSX)  Click here for additional data file

Genes (280): AKR1C4 ALB ALG1 APAF1 APOC3 ARF6 ARHGDIB ARHGEF11 ARID5A ASAH1 ASF1A ASL ATF4 ATG3 ATG4B ATP2B2 ATP2C1 ATRX ATXN1 AURKAIP1 AVEN B3GALNT1 BAIAP3 BAK1 BARD1 BAX BCAR1 BCCIP BCL10 BCL3 BCL6 BCOR BLZF1 BMAL1 BPTF BRD7 BTC BTF3 C3AR1 CADM1 CALCRL CAMKK2 CARTPT CASP8AP2 CBLN1 CBY1 CCL13 CCL17 CCL2 CCL21 CCL23 CCL4 CCND1 CCR2 CCR3 CCR4 CCS CD24 CD27 CD276 CD28 CD40 CD80 CDC20 CDC23 CDC37 CDC42EP5 CDH1 CDK9 CDKL2 CDKN1A CDKN1B CDKN2A CDKN2B CEBPB CEBPG CELA3A CHAF1A CHD2 CHD4 CHML CHST6 CHST7 CHUK CKAP5 CLCNKA CLDN22 CLEC7A COG7 COL18A1 COLQ COMMD7 CRH CRHR1 CRYAA CRYM CTBP2 CX3CL1 CXCL8 CYP4F3 CYTH2 DARS1 DDB1 DDX11 DNAJB1 DNAJB13 DNAJC1 DPH3 DRD2 DTNA E2F1 ECH1 EGFR EIF3B EIF3D EIF5A ELK3 ENG ERBB3 ERCC2 EREG EXT1 EZR F2 FGD4 FGF2 FKBP1A FOSB FOXF1 FOXL2 FOXO4 FPGT FUT9 GATM GCGR GEMIN2 GFRA2 GGA1 GHRL GLI2 GLIS1 GLP2R GLRB GMPR GRIK1 GRM8 GSPT1 GSS GYPC H1-1 HADHB HMGA2 HMGB2 HSD11B2 HSD3B7 HSPB1 IFNA7 IFNL1 IFT57 IL31RA ING5 INHBA INHBB IRAG2 ITGB1BP1 KCNAB1 KCNH2 KCNJ12 KCNK3 KIF22 KIF25 KRT15 KRT16 KRT19 LAT2 LDB1 LGALS1 LILRB1 LIMK1 LMAN2L LSP1 LST1 LYN MALT1 MAP3K7 MAP4K1 MAP7 MCM3AP MIOX MNAT1 MRTFB MUTYH MXD4 MYD88 NAA10 NAP1L3 NCBP2 NDFIP1 NDST1 NEU3 NHERF4 NLRP3 NOD2 NPPB NPY NRCAM NRXN3 PA2G4 PDHB PDIA6 PEA15 PEX26 PF4 PHF5A PICK1 PIGK PIGY PITPNM1 PKN1 PLA2G4C PLCE1 PLG POU4F1 PPARGC1A PPOX PRKCG PRP4K PSENEN PTBP1 PTPN2 PTPN3 RAD17 RASA1 RNH1 RPAIN RSF1 RTN4RL2 RUNX1 S1PR2 SCEL SCGB1A1 SELENOP SEMA4F SH2D3A SHH SHROOM2 SIGIRR SLA2 SLC7A5 SLC7A8 SMAD3 SMC1A SMURF1 SOCS5 SOST SPON2 SSTR1 STEAP2 STX1A TAS1R3 TEP1 TFPI TGFA TGFB1 THBD TIMM23 TLR9 TNFSF13 TRAT1 TSPYL2 TYMS UBB UBE2D1 UBE2N UBE2V1 UBE4B VWF WWP1 YBX3 ZW10
Column: pone.0123047.s004.xlsx-Table_S3_C5_BP_trt_5_-_trt_0-Unnamed_49
Caption: Romer Biological Process gene set analysis comparing 5 mg/kg morphine (trt5) to control (trt0).(XLSX)  Click here for additional data file

Paper: PMC4386824 (part 21 of 41)
